Gene lists read by software from the paper's tables and supplementary files (Rummagene). Names were converted to human gene symbols, whatever the organism studied; row order is not kept.

Genes (11): VCAM1, TIMP1, C3, ANXA1, ALB, FOS, CLU, PLG, CCL2, ANXA2, EGF
Column: 7907708.f1.docx-7-name
Caption: Supplementary Table S1: detailed information about the final input samples of WGCNA. Supplementary Table S2: detailed information about the functional enrichment of the dark orange module. Supplementary Table S3: detailed information about the functional enrichment of the dark red module. Supplementary Table S4: detailed information about the significant enriched pathways of the dark orange module. Supplementary Table S5: detailed information about the significant enriched pathways of the dark. Supplementary Table S6: detailed information about the significant enriched terms of DEGs related to DN. Supplementary Table S7: detailed information about the significant enriched pathways of DEGs related to DN. Supplementary Table S8: exact value of the Degree, Betweenness, Closeness, and MNC for hub genes  Click here for additional data file

Paper: PMC9391162
